Paper: PMC8213036
Source: Rummagene, which extracts columns of genes from supplementary tables. Genes are given as human symbols even where the study used another organism, and not in the table's order.

Column: fcvm-08-651269.nxml--Gene
Caption: for these six variants in the protein-coding region of the gene in the Pubmed (**Table 3**)  The 6 variants, annotations and meta-analysis OR and p-valueCYBARAC2CYP3A5ABCC1ABCC2Her2
Genes (5): ABCC2, CYBA, CYP3A5, RAC2, ABCC1

Column: Table_1.docx-0-Gene
Caption: Our study reported a total of 154 SNPs involving eighty-eight genes (**Supplementary Table 1**)  Click here for additional data file
Genes (81): CYP1A2, CYP3A5, HAS3, SOD2, CYP4B1, GPX3, SLC22A7, ADH7, ADRB2, NOS3, CYBA, ABCC6, MYH7, ABCC5, GSTA2, HSD17B2, SPG7, CYP2F1, GSTM3, RAC2, NCF4, FMO3, CELF4, RARG, UGT1A6, SERPINA6, ABCA1, ABCC9, CBR3, SULT2B1, AKR1A1, SLC28A3, POR, CYP2J2, ACE, XDH, NQO1, CBR1, CYP11B2, CAT, SLC13A3, GSTT1, ABCB11, TP53, SLCO4C1, VCL, GSTM1, SLC22A2, NR1I2, SLC22A17, SLC22A6, ERBB2, SLC28A1, AGTR1, GSTP1, TTN, ABCC1, SLC15A1, PKP2, DSG2, CYP2B6, CYP3A4, ABCB4, SLC22A16, FMO2, SLC10A2, ABCG2, GSTA1, DSP, COL1A2, ABCC2, GPR35, ABCB1, CYP4F11, JUP, HSD17B4, AKR7A2, ABCC10, AGT, AKR1C4, SLCO6A1
